Paper: PMC5533255
Gene lists read by software from the paper's tables and supplementary files (Rummagene). Names were converted to human gene symbols, whatever the organism studied; row order is not kept.

Column: SupplementaryS1.xlsx-Sheet1-Tumorigenic
Caption: Supplementary material
Genes (116): FHL1, AKR1C3, COL6A3, GCLM, EPB41L3, THY1, IGFBP3, CD9, GAS1, GYG2, MGP, TM4SF1, IFITM1, BCAS4, IL1A, FAM20C, MAGEA10, KCNIP3, SUZ12, DAB2, CPA4, SDC4, G6PD, OCIAD2, IGFBP6, DTX3, LAYN, EMP1, FBXO2, LDB2, TGM2, BGN, TRIB1, NPTX1, LOX, LAMA4, NNMT, LPAR1, TGFBI, ABCC3, QPCT, MLPH, CRABP2, COL6A2, LY6E, ACTG2, EFEMP1, SPANXC, MGST1, PHLDA1, ADM, IGFBP4, CTSB, SPOCK1, NFIX, OAS2, CDK4, DKK1, RASD1, PRSS23, METTL1, LCP1, TAGLN, CDH6, TNFRSF11B, FST, SCG2, SBSPON, KRT81, NPPB, NES, PPP2R2B, RPL39L, CAMK2N1, ITGA11, RGS4, XAGE1B, SPARC, CEMIP, SUN3, PDGFRL, SLIT2, ENG, SORCS2, ZFP36, TSPAN31, NABP1, CYGB, KRT18, MAOA, KAZALD1, FBLN1, UBE2L6, LOXL1, DCN, PLAU, ADORA2B, EPAS1, SLPI, ALDOA, CSAG1, SPANXA1, SGK1, CRIP2, THBS2, RAC2, KISS1, IFI44, TMEFF2, COL6A1, DHRS3, FHL2, FBXO32, HACD1, KRT17, NDRG1

Column: SupplementaryS1.xlsx-Sheet1-Invasive
Caption: Supplementary material
Genes (95): TGFBI, CCND2, KYNU, KRT8, TNFRSF19, UPP1, CSRNP1, SNURF, CENPV, TSPAN31, H2BC12L, PANX3, CDK6, H2BC12, IGFBP7, PMEPA1, PDGFRA, ACTG2, NNMT, AMPH, KISS1, ALDH1A1, RBP1, KRT18, BHLHE40, MYL9, COL11A1, PLAT, TNNC1, CYTL1, TAGLN, BGN, DTX3, COL4A1, NDN, GAL, LAMA5, IER3, CCND1, PLAAT3, NPTX1, SRPX, PAMR1, S100A4, EGFLAM, GAS1, SUN3, OCIAD2, RGS16, TUBB2B, CD70, SOST, APCDD1, BAIAP2L1, ZNF22, MGST1, RPS4Y1, COL1A2, SRGN, DCN, CCDC9B, COL8A1, PRAME, TPM1, EEF1A2, ARHGDIB, MT1X, LPAR1, SERPINI1, GSTT1, KRT17, NQO1, SPOCK1, SNRPN, ARHGEF16, ANKRD1, COL4A2, SLC2A3, MANF, CBR3, PIP4K2C, SERPINA3, GFPT2, ALDH3A1, NPPB, MDK, QPCT, MYEOV, CX3CL1, MBD6, STEAP1, CLDN1, ZSCAN18, TMEM200A, RAC2

Column: SupplementaryS1.xlsx-Sheet1-Colony_forming
Caption: Supplementary material
Genes (119): CPXM1, CLDN1, NINJ2, FARP1, ARHGEF16, RASL12, TXNIP, ARAP3, AKR1B1, COL4A1, CD36, CAVIN2, IGFBP5, OLR1, SLCO4A1, RPS6KA2, CYB5A, TNNT1, STMN3, PAMR1, COL6A3, FGFR3, S100A16, EFNB2, ALDH3A1, COL1A2, GJA1, HAPLN1, SP7, CYBA, NPPB, TGM2, CTSC, CAV2, CYP1B1, SCIN, IBSP, LUM, ITGA11, FNDC1, LAMA5, SRGN, AXL, PLAAT4, EML2, KRT8, FAM107B, COCH, KYNU, SERPINA3, IL1B, KISS1, TAP1, TMEM205, CTHRC1, P3H2, DLC1, VAMP5, ALPL, IFITM3, PANX3, HOXB9, TFPI, MAFB, TCF21, ECHDC2, BMP4, CSRP2, CSAG1, KRT17, SPESP1, CEMIP, CCN4, PRDX2, KLHL29, ANGPT1, H3-3B, EEF1A2, COL10A1, GPX3, FAM20C, XAGE1B, COL16A1, TSPAN31, GYPC, GFPT2, TENT5A, CCND1, SERPINB7, CTTN, COL3A1, TM4SF1, CCN2, ALDH1A3, GSDMD, FOXR1, FAM107A, MYC, PLAT, FBN2, SOST, SFRP1, OLFM1, PLAAT3, ARHGDIB, IER3, LRRC17, THBS1, ACTG2, DAB2, CRIP1, ASS1, STEAP3, OLFML2B, MELTF, LCP1, CYGB, EBI3, TCEA3

Column: SupplementaryS1.xlsx-Sheet1-Proliferation
Caption: Supplementary material
Genes (63): KRT17, COL1A2, MACROH2A2, CLDN1, EPB41L3, RPAIN, KYNU, CCND1, MAFB, ALDH1A2, ARHGEF16, SNURF, NDRG1, ENPP2, HAPLN1, CCDC9B, CBR3, CCND2, SPOCK1, CKB, EFNB3, IL1B, DTX3, GAS1, PLAT, FAM20C, DENND2A, NINJ2, ITGA11, MAGEA10, ALDH1A3, TXNIP, AIF1L, SERPINA3, S100A16, GLMP, COL4A1, SNRPN, TMEM200A, NPTX2, STMN2, SLFN11, CAVIN3, LAMA5, EEF1A2, NPPB, LAMC2, ACTG2, CRIP1, DCN, CTHRC1, IL32, KISS1, RPS4Y1, NES, ARHGDIB, SNTB1, PAMR1, SUN3, RRAGA, IER3, IL1A, GFRA1
